Paper: PMC11098747 (part 1 of 2)
Source: Rummagene, which extracts columns of genes from supplementary tables. Genes are given as human symbols even where the study used another organism, and not in the table's order.

Column: 41587_2023_1798_MOESM3_ESM.xlsx-WT_Allograft_vs_HD_Allograft-Gene
Genes (199): FABP5, MT-ATP6, DDX39B, SPOCK2, RPS2, RPL26, RPL11, RPS14, MICOS10, CDK2AP2, NEU4, SELENOP, SLC44A1, SEZ6L2, ERCC6, EPHB1, MZT2B, DNAJC7, NLGN3, HLA-C, SGTA, UBB, SEMA3E, RPLP2, MT-ND3, EEF1D, NRXN3, C1QL2, SOX2, UQCR11, FBXO2, RPS20, ARMCX6, HOXB2, EPB41, HARS1, C6orf120, NTM, NKAIN4, RPL19, TMEM229B, SUMO1, SYNRG, PENK, BSCL2, RPS27, RPL39, CLEC11A, SCG5, RPL10, EDF1, CYB5R3, CCND1, IGF2R, ZFPM2, MT-CO3, CLDN10, MAGEH1, CCT6A, CNTFR, RPS8, COX7C, EMP2, EPN2, EIF1AX, NDUFA12, MIF, SYT14, MRPL32, HNRNPA1, SERP2, GRIA4, PTPRS, RPL41, VIM, TCEAL6, RPLP1, ARL4C, TFPI, LY6H, SLIT2, TEK, CNN2, ZNF703, PSMB9, STK32B, CHL1, SLC22A17, CNTNAP2, NAGLU, OLFM2, ZNF37A, RNASEK, HBD, GNG8, ULK1, KIF5A, COX6C, TF, RAB9A, RHOBTB3, PPID, KAT6A, SELENOM, ANAPC11, RPL37, GNG5, PTMS, STXBP6, MEF2C, TCEAL7, EMC10, FOS, ARL4A, MT-CO2, RPS11, ZNF100, HOXB3, FIBIN, RPA2, SNRPF, RPL38, ARHGEF6, MT1E, C2orf72, TGFBR3L, RPS18, RPS27A, POU3F3, RPL13A, RPL12, RPL34, WNT7B, HEPN1, MYH14, SCG2, GABARAP, RPL4, UNC50, SELENOT, LAMTOR3, SCN9A, MT-CO1, C1QL1, PHB2, LRRC4B, RPS6, RPS21, MACO1, PCDH11X, MFGE8, COMT, BCAN, SLITRK2, RPL21, HTRA1, MAP3K13, LORICRIN, SLITRK4, ESD, CPE, TMX2, RPL3, NDUFB6, FBXO7, LENG8, MT-CYB, NBEAL1, NR2F1, IER2, ZNF280D, ALDOA, JUNB, MT2A, LRRC7, MBIP, PTPRZ1, RPS19, CGRRF1, MARCKS, SAP30, TRIM56, BEX5, LRRC4C, RPL23A, RPL37A, RPS12, COL20A1, MYEF2, SPARCL1, BEX3, CD2BP2, RETREG2, LRP1, SEZ6L, TLE4, DUSP6, MTLN, BLOC1S6

Column: 41587_2023_1798_MOESM3_ESM.xlsx-WT_Allograft_vs_WT_Ctr-Gene
Genes (1063): TMED9, DUSP1, PRDX4, TNR, LUZP2, C1QTNF4, OLFM2, PACC1, LRPAP1, ARC, CCDC124, SELENOT, RPS3A, KIF13A, NSD2, SRGAP2, ASCL1, MGLL, PLEKHH2, ATP1B3, APLP1, TMX2, PA2G4, B2M, ABHD12, ZC2HC1A, DIPK1C, SLC44A1, UCHL1, IER2, PFN2, NAXE, CALD1, MAP2, ARID1B, RHOBTB3, ENO1, SLC1A2, TIMP3, RPS5, COL6A1, SFXN1, ACTB, PCBP2, NCALD, APMAP, GLDC, SRP9, SSPN, CD9, ZNF580, CD81, COPS9, MAGEH1, PLEKHB2, DSTN, CTSL, TMEM59, CASK, EGR2, SLTM, NTRK2, SET, IQCK, INTS6L, KIN, GPC6, PDGFRA, PID1, PRKACB, CADM2, KLHL13, UBE2D3, TRIO, PLPPR5, OCIAD1, DNAJA2, RPS24, RPL8, LAPTM4A, OSGEP, NLGN4X, BCAT1, UNC50, ATP1B2, PCMTD2, NUCLEOLIN, CHIC2, NEU4, MORF4L2, ATP5MC1, PLCG2, HSPD1, SEC61A1, YBX1, CTTNBP2, MTSS2, RO60, TMEM50B, COX6C, TKT, DOCK9, MAP3K1, DDX1, C3orf70, SERBP1, BDP1, TM7SF3, MATN2, ETV6, ZEB1, RPL36, GAL3ST1, OSBPL8, RBM5, DEGS1, SEC11C, BAALC, CCDC107, PPIG, ARPP19, APCDD1, RPS26, CSPG5, FABP5, COX16, C2orf80, ALDOA, PLPPR1, SURF4, POU3F3, PPIP5K2, C14orf132, ARHGAP42, SLC35F1, GOLIM4, ARF3, ROBO1, CSDE1, SULF2, RPLP1, ANO3, RPL35A, AP2A1, ATP6V0E2, BAZ2B, ZCCHC17, NFIX, SLITRK2, ZMYM2, RTN3, GAPDH, MYCBP2, SARAF, SMARCAD1, NENF, EMC7, CAT, KMT2E, CPSF6, PON2, CD59, CDC42, PSMD8, ZNF821, SYNRG, USP46, PTPRG, CLCN3, GALNT13, VIM, ATP1A3, PSAP, SLC22A17, B3GNT7, CPLANE1, SGCB, CNBP, FAM199X, HSP90AA1, KIF2A, EMC4, COX7C, ZDHHC22, FOS, LCORL, ACTG1, RPN2, RPS4X, NT5E, THSD4, SCRG1, TTYH3, TMEM59L, PFDN5, CAMK2N1, SAR1A, PLD3, SOX11, ADGRB2, DNAJB1, OAZ1, FUS, PCDHGC3, HEPACAM, SOX2, RPL4, TM2D3, C18orf32, ZNF532, ATP5F1D, IP6K2, UBE2S, MED10, SUGP2, DPYSL3, CMTM5, DDR1, PGP, FSIP2, IFI27L2, APP, FRMD4B, ATP6V0E1, RHOA, BCLAF1, PGRMC1, UBQLN2, DSCAM, SNX3, LRRK2, GTF2B, BEND5, PEBP1, VWC2, BIRC6, MPZL1, PMP22, CSNK1D, SCN9A, GPRC5B, HES1, ARL4C, ENY2, SAP30, NICOL1, KTN1, STK17A, RPS17, OS9, HSP90B1, BSG, CCT3, TRIM44, RPS15, RPS8, RSBN1L, IGSF21, MAMLD1, MPC2, RICTOR, BCAN, RPS21, GPR37L1, RPL39, PRDX1, PEAK1, OLFM1, COX4I1, SPARCL1, YPEL3, HDIP1, VEGFB, MTDH, MICOS10, PTPRA, TUFM, GPM6A, BOD1L1, ANKRD17, SLC18B1, HSBP1, COMT, RTRAF, TMEM50A, NOS1AP, PHLPP1, DARS1, PRDX2, CFL1, PCDH7, AFDN, TOR1AIP2, SLC1A1, UPF2, SDC3, PEPD, DAAM1, INTS6, MDH2, CCDC50, ATCAY, RARRES2, EDIL3, ST13, SUMO1, ITM2C, LAPTM4B, RBBP4, TCF25, CHAD, ARMCX3, HSPE1, CTSF, LBH, CYP51A1, GALR1, TCEAL6, NR4A1, HLA-C, NES, TMEM130, KMT5B, CNTN1, ST8SIA1, ANGPTL2, UPF3A, ILF3, ASAH1, ZBTB35, GPR17, TCIM, CDK6, DPP7, MAML2, MDFI, NOVA1, SNX1, IGSF1, RAMP1, MTSS1, AKAP9, PKM, TLE4, COPS6, ERBB4, NKAIN4, SSR4, PNN, MAZ, MYDGF, VWA1, RPN1, LRP1, HSPA1A, CSNK1E, CTNNB1, MXRA7, CBX4, SF3B1, POGZ, OPCML, SPCS2, HNRNPU, UQCRH, PPP1R12A, HIP1, ZNF322, ARHGEF12, STAG2, CSPG4, KLRC3, DNM1, TMBIM6, CTBP1, GINM1, PAXBP1, GNAI1, NXPH1, FAIM2, TMEM9, HNRNPM, ZNF292, MAP4K4, ARGLU1, CEND1, RNF13, SEC62, XKR4, CHMP4B, MAP4K5, ATP6V0B, SRSF5, SLC44A2, ATRAID, ARL16, ERI3, DDX46, JUN, FUNDC1, CNN3, GAP43, REEP3, SPCS3, PHKG1, ATXN7L3B, RPL22, KLHL7, CCS, MEGF11, NRXN1, TIAL1, REX1BD, RPL34, ZNF708, ATP1A1, TLE5, HINT1, TMEM170A, DNMT1, CTSD, ETFRF1, GET1, BAMBI, NDUFA1, PHB1, RBMX2, CLK1, SCN7A, RPL17, SLC1A3, NPDC1, TSC22D4, RNF187, CIAO2B, CD47, SUSD5, SCN1A, SELENOK, CDH2, ZEB2, CALM3, EIF3J, AK5, HMGN2, SCP2, SREK1, ZBTB20, SLC12A2, ANAPC11, PRKCA, CHGB, RFNG, TSPAN6, MYT1, NASP, FJX1, TMEM14C, AGL, PSMD11, ZFP36L2, RGS11, TGFBR3L, PRMT2, KLF3, ENHO, SERINC1, MPC1, APH1A, CDV3, MDK, CCND1, HLA-A, ZNF24, HBD, HSP90AB1, LDHB, SRPRB, HNRNPH1, ABHD2, FYN, MORF4L1, SCPEP1, CPT1A, SPECC1, SSR1, FAM133B, COL11A1, GPAA1, GFRA1, TMED4, FBLN2, AP2B1, ARL6IP1, RNF145, NACA, CENATAC, ARHGEF11, INSR, GPC1, ATP6V1A, ATP5MG, CHD1, AIMP1, SLIT2, HNRNPAB, KAT6B, ACAP3, HEPN1, NLGN3, MACF1, LRRN1, CALU, PCM1, TMSB4X, TAOK3, RPL19, SIRT2, TMED2, PCMT1, CNOT9, MARCKS, KCNJ16, CUEDC2, MEIS2, SERP1, LDOC1, CLSTN1, LIMA1, MT-ND4, LRRC7, PPIB, RPL15, ARHGAP21, MZT2B, DDT, ATP10B, ZNF286A, PET100, PCDHGB6, OLIG1, CBX6, CLPTM1L, PRNP, B4GAT1, JUND, SRP14, FAM89A, AP1S2, REV3L, PWWP3A, PCDH15, DIAPH1, ADAR, UQCR11, CDCA7L, SERPINE2, CACNG4, GNG5, FTH1, RPS11, ARL1, PLP1, IWS1, JUNB, IFNAR1, HSPA5, P4HA1, TXNIP, HTRA1, DNER, TSPAN7, ATG2B, WSB1, SLC25A5, ARF5, RABAC1, DPP6, INKA2, KHDRBS1, CREB5, CD151, SKIL, EIF3L, TCEAL4, DAG1, NDUFS5, SEMA6A, TTLL6, TM7SF2, CKS2, ZNF506, BPTF, RPL28, CHD9, DPYSL2, FZD3, VPS13C, PDIA6, SOX10, KIF5C, ATP6AP2, AFAP1L2, CWC15, CALCOCO1, PLEKHO1, RAC1, HIP1R, OST4, GCSH, PFKL, SLC11A2, STMN1, SAR1B, BEX2, YWHAB, PFN1, HEY1, ZNF451, ATAD2B, NRXN2, EEF1A2, MRPL19, GLTP, BMP7, CUX1, MT-ATP6, LRRC4B, COX6A1, TNFAIP6, NCKAP5, PAIP2, RPL32, EEF2, PTPMT1, RPL18, NKTR, PPM1K, CHCHD2, TULP4, TMEM9B, FGF12, EDF1, NDUFB6, CPNE8, DEK, SEZ6L, ATP5MC3, ARMCX6, DCLK2, MED13L, SLC52A2, PTPRN2, CADM4, NDUFC2, KCNQ2, UBE2B, LRCH3, SETD5, PCYOX1, STK32B, CLU, PSENEN, TXN, GATM, LAP3, LEPROT, PPP1CB, TMEM106B, SMS, SHROOM4, NDUFB1, NRIP1, GPR82, RPS23, UBE2I, BTG2, STMN3, PTN, YIF1A, DDIT3, KDSR, MLEC, IGF2BP2, SEZ6L2, COX7A2, SYT1, CD63, ITGB8, MARCKSL1, NDUFB11, DYNC1I2, PDIA3, UQCRC1, BRI3, REEP2, RPS28, BMPR2, MAP3K13, ZNF326, ATP5PF, TSPAN3, RPL38, ELAVL3, ODF2L, PABPC1, GDE1, SSR2, HELLS, KDM6A, PCDH11X, C1QBP, SCARB2, CDC42SE1, TMED10, CHORDC1, TCEAL2, DHRS7, TSPO, PPP1R10, GPM6B, KCND2, VMA21, TMX4, CA10, UQCRFS1, GPBP1, TRAPPC6B, NSG2, TTC9B, NHSL1, CACNG2, HNRNPA1, PTGDS, RPL21, SUMF2, RPS6, FAU, ATP5MJ, BICD1, NSD3, KDM2A, SOX21, DDX17, ARF1, RAP2A, MIF, ZNF880, RPL13A, CNTNAP5, NDFIP1, ATP6AP1, DAD1, ZC3H14, LUC7L3, NCOA4, HNRNPK, CPE, SKP1, SCD5, TMEM33, NLGN1, NDUFA13, FXR1, PDCD7, IDI1, TNFRSF21, PCDH17, GSTP1, SNRNP70, TM4SF1, ATP2A2, ZFYVE16, FOXG1, RPL30, OMG, FAM3C, KDELR1, TALDO1, SEMA5A, PAFAH1B3, ANXA6, TAGLN3, KCNAB1, APLP2, FIBIN, SOX8, TSC22D1, SMARCA2, GTPBP6, KMT2C, SRM, CCDC47, RPS15A, RPL23A, G6PC3, C6orf89, DYNLRB1, ZFAND6, LY6H, IGFBP2, STAT3, NDUFB2, CEP97, RPS12, BEX5, PCSK1N, ARPP21, NCAM1, RPS13, FUBP1, EIF2S2, CALR, GPCPD1, OLIG2, RBM25, C1orf56, RPRM, CUTA, AIG1, SPARC, HM13, RAB31, ASTN2, GADD45A, TM9SF3, ZNF469, TUBB2B, PMP2, MT3, HACD3, TOP1, UQCRB, BCAP31, P2RX7, ZNF254, NUFIP2, PLPP4, LMAN2, RPS25, NDUFA3, PHF6, YTHDC1, RPL26, RPL11, TRIP12, MCTS1, LINGO1, NUCB1, TIMP2, KCNJ10, GADD45B, NDUFB5, KLRC2, PIK3R1, ZRANB2, TMEM163, RPL36A, EBPL, SCG5, RAB2A, TENM1, LETM1, CLDND1, NTM, WASL, CACYBP, ERP29, RCN1, CERS4, MMP2, IFI6, TIMP1, USP24, CDK2AP1, GRINA, DLL3, FBXO7, EFCAB14, FNDC3A, SLC39A10, PHLDA1, RPAIN, DDRGK1, DSEL, JAM2, CTSB, CYC1, SH3BGRL, RETREG2, LHFPL3, ALCAM, PHACTR3, DNAJC15, RPS10, SPCS1, SERTAD1, TMEM179B, GNG12, TRA2B, PPFIBP1, DDOST, TTYH1, SBDS, S100A16, ZNF37A, ARHGAP12, AUP1, SRI, IER5L, CLPTM1, SERF2, RCOR3, GABRA3, PHF20L1, JAG1, PLS3, CDC50A, TBCB, SCG3, COXFA4, PLLP, RPS14, ERCC6L2, HSPA1B, SAT1, SF3B2, MID1, B4GALT2, GRB14, DPM3, RDH11, ANKRD10, NDUFS7, ADGRG1, GRIA3, CHM, HSPH1, EGR3, ZBTB33, SLC41A3, GOLGA4, ARID4B, RPL3, MAP1B, ANTKMT, RPLP0, TMEM147, TAPBP, DHX36, RPL35, BLOC1S1, SYT11, PTMS, ATP1A2, RSRP1, SPRY4, TNRC6A, YWHAE, TUT4, JMJD1C, PLEKHB1, MAGED1, GOLM1, NCAM2, LTBP3, UBE2V1, RPS7, KAT2B, SELENOM, FXYD6, COX8A, CCNL1, VPS28, EPS8, GRID2, CUL4B, FTL, FADS2, HSD17B12, MGST3, CADM1, ERGIC2, BCL6, HNRNPC, TAF1D, ZNF91, EEF1A1, CHD2, PRDX5, MICOS13, TMEM208, KRTCAP2, APOD, CNP, SELENON, SEL1L, LAMP1, BEX1, RPLP2, PPT1, SEPTIN2, ARL6IP5, ITM2B, SDF2, H3-3B, DDHD1, CNN2, ADGRL3, SSBP1, BCHE, RPL13, ATP5ME, CLTC, ATOX1, RPL41, TMCO1, HLA-B, RB1CC1, MRPL36, BCAS1, TSPAN13, RPS27, TMEM255A, RPS2, LMAN1, PHF21A, ZNF300, RNMT, FKBP2, CANX, DPP10, COL20A1, SELENOH, ROCK1, XBP1, PRPSAP1, GOPC, OGA, THY1, SRSF6, TMEM87A, FRZB, UGT8, TM9SF2, UBB, APOE, NDUFS8, TOMM7, NDN, ID2, CCND2, GRIA4, FAM171B, RPGR, HECTD2, PEMT, FNBP4, RIN2, MORC3, RPL18A, RAB14, MCL1

Column: 41587_2023_1798_MOESM3_ESM.xlsx-HD_Allograft_vs_HD_Ctr-Gene
Genes (1208): CEBPZOS, NME1, STXBP5L, PRKRIP1, CCT2, ST13, FLYWCH2, ZNF276, ACTB, PRDX1, APC2, CDC40, PDS5A, ATP5PB, MYO9B, METTL9, LTN1, INTS3, MRFAP1, PIN1, LSM7, ZNF713, RAB5IF, C11orf96, SRSF3, TERF2IP, MT-CO1, GPBP1, APH1A, RFK, CALCOCO1, THOC1, GAMT, RAB4A, THAP11, CIRBP, CNBP, EBF4, PDCD5, ITM2B, INKA2, TMEM50A, BEX3, ZNF331, DYNC1H1, TMEM263, CDK2AP1, PTN, DRAXIN, SDHAF1, TMCC1, RAB1A, RAB8A, LAMTOR1, EP400, PCSK7, NOP10, RPS13, DESI2, RPS27, RMP64, TMEM130, MDK, SEPTIN7, ADAP1, RPS27A, MT-CYB, LAMTOR4, PMP22, THUMPD3, MDM4, USE1, ECHDC1, COA1, UQCR10, NUCB2, ERH, PNKD, BEX2, TMEM186, CHST11, CAMK2N1, SRSF8, PRELID3B, RBM6, DPY19L4, PLAAT1, SLC1A1, SLC44A1, IFI27L1, IAH1, RPL4, IGBP1, NRXN3, ODC1, REEP5, LMAN1, USP33, PPIA, CBX3, PGD, NDUFB6, ENY2, SRPK2, MPLKIP, LYSET, MLLT6, TSC2, DRAP1, SKP1, MORF4L1, MLLT11, UBC, NBEA, SSB, RPS19BP1, FGF2, CCDC14, MTMR2, MRPL4, MAGOH, MARCKSL1, RPS19, MED10, MBNL2, CEP162, TXNDC9, MFN1, IFIT3, PFN2, RBM5, GPR37L1, EGR1, CRMP1, TMEM41A, RAB2A, TLCD1, NUFIP2, ARLN, NDFIP2, CMTM6, EIF4G2, NEU1, CCDC32, HES6, PRPF40A, LRWD1, CLTA, MED11, UBN2, RPL28, GRIA4, RICTOR, PCDH19, ALKBH2, FUNDC2, UBE2E2, RNH1, ZFHX4, VAMP2, SNRPD2, PPP2CA, ISCA1, KIDINS220, CPLANE1, USP8, UBE3D, ZFYVE1, S100A16, SNX3, SON, OCIAD1, GPT2, GPR155, GMPS, TRMT11, MTURN, CFL1, LARP1, DNMT3A, ANKRD36C, TMEM126B, VPS33A, BIRC6, SRP14, ACP2, KIZ, SMIM18, ATXN10, LARP1B, S100B, APRT, PLEKHA3, POMGNT2, ZNF207, RPL19, GLRX2, PHLDB1, RBM15B, TMEFF2, TMEM234, RABIF, TMEM205, ANGEL1, TSR3, ZC3H7A, SSR2, PSMD8, SSR4, ORMDL2, H4C3, CDK11A, SSPN, PLLP, SLC2A4RG, UQCRH, PSD, ADD1, HECTD1, RSRC1, CTSK, COX6C, PSMD7, TOMM7, ARL13B, AP1M1, CHCHD6, SNN, P4HB, FMC1, PTMA, CALM2, ZNF800, ALDH2, TMEM14B, RTN4, VDAC2, UBA6, UBB, MANF, EIF3D, EGFR, NEU4, GTPBP6, MT-CO3, ZNF638, RPS8, TM9SF3, CREB3, TBCB, ZNF814, RIOK3, VEGFB, UBXN1, ACTG1, RANBP1, SPAG16, CDC42BPB, PRDX4, ANKRD36B, PABPC1, PSMG1, OGT, RPL12, EMC7, OLFM2, ABCA3, LRRC59, COXFA4, RCN2, HNRNPDL, SRSF9, LUZP1, NCOA1, PDCD10, IQCK, KCNB1, SOD1, LRFN5, IFT81, GPX4, DLAT, BAG6, ZFP36L2, ATP5MF, BCKDK, NENF, RSL24D1, ZNF787, MRPS28, HEXA, MRPL54, FNBP1L, UFD1, ADPRS, HMGB1, SFRP1, TTC19, NKTR, GAK, LENG8, CKS2, ECPAS, WRN, TNIP2, GABARAPL2, CCDC85B, MED13L, RACK1, CITED2, HNRNPAB, DPH7, MTDH, GCFC2, COX7B, PCMT1, TELO2, RBM25, STK4, ASAH1, ENDOG, H3-3B, GRSF1, GPX1, PHLDA3, BRINP3, METRN, KCMF1, GK5, NDUFC2, UBE2L3, TMEM164, JPT1, STMN1, RPL22L1, YWHAB, NDUFS6, RPL23A, MRPL27, IGFBP2, ADIPOR1, BCAS1, HACD3, PEPD, TMBIM6, MRPL40, RHEB, ETNK1, IGLON5, CEBPG, DLC1, TMEM18, MTX1, SESN3, TGS1, PHF23, FASTKD1, MLF1, FTL, C19orf53, UQCR11, R3HCC1, CPNE3, RGPD2, PPP1R14B, NAP1L2, BCAS2, CBX5, RPL11, CALR, LSAMP, PPM1K, PMEPA1, RNF7, LIMA1, CARHSP1, RNASEK, SPC25, MT-ND1, INO80C, TLE3, EIF2A, SCLT1, STX12, GSDME, MRPS11, ORMDL3, PAXX, CCT5, SPATA2L, TIPRL, GRIPAP1, RPS6, SGSM2, H2AZ1, CYB5B, MED31, ZNF254, ZNF608, TSPO, COX4I1, B2M, NAE1, PGRMC1, SF3B5, COMMD4, TARS3, ZNF22, PORCN, LRIG2, SPCS1, ASPNAT, DYNLL1, PAFAH1B3, SEC11A, LUC7L, RPS3, DAG1, CNN3, MRPL16, NFKBIZ, MRPS26, CCND1, OLFM1, CTXN1, SPTLC2, HEXIM2, GTF2F2, STUB1, NUS1, CHCHD3, IGF2R, AASS, C1GALT1C1, GADD45B, FGFR1, ORC4, RPL39, STX10, MSRB2, FAXC, MATCAP1, SEMA6D, NDUFAF8, TCEA1, EIF5, POLR2B, POLR1D, COPE, LMTK3, RPL3, SLC25A5, COX20, MT-ATP8, KAT6B, SLAIN2, XRN2, GIGYF1, KMT5B, FXYD6, C1QL1, FIS1, IL6ST, ACBD6, SMG1, RPS18, KBTBD2, COX5B, CZIB, F3, MPHOSPH8, KRT10, PACC1, TRIM52, STX16, PRDX6, NT5E, PCDHGA10, PRMT1, PSMB1, RPS26, MRPL41, PDIA6, FAM114A2, RPSA, HMGN1, TMX4, UBR3, YIPF6, TNFAIP6, GLG1, ZNF747, PSMD10, DENND10, RSL1D1, THAP12, STRAP, PEX11A, TMEM60, SRP9, BCL2L1, EIF1, RAD51D, EEF1D, WDR11, ANAPC11, PRMT6, SARAF, OPCML, DHX36, MED23, LRRC4B, LMAN2, RPS14, TNK2, ATP8A1, NUCB1, LITAF, SF3B4, PTPRN2, SLC39A10, TPT1, MMP2, RAMP2, WDCP, TMEM59, ADGRB1, PDCL, ZNF462, TCEAL9, FOSB, MEF2C, GNPTG, TUBB2B, RPL35, EID1, DBI, VEZT, TUBB, ATOX1, ORMDL1, H3-3A, HNRNPF, AKR7A2, ARF4, XYLT2, EMP2, TMED5, SEC11C, RCE1, ACTR6, TF, PTPRF, THAP5, ACER3, PSMC5, FAU, SLC27A5, C1orf56, DCTN3, VBP1, NICOL1, TMEM123, DNAJC13, EIF3B, RPL18, SAC3D1, SPAG7, RAPGEF1, SHISA4, MAGI1, CARS1, ERP29, UBE2S, MYL6, MRPL9, ERO1B, IBTK, OST4, GNA11, PCSK1N, SLAIN1, DIP2A, ENOPH1, CD63, CLPB, SELENOT, SNRPA1, RPL7A, UFC1, MARCHF1, RTCB, PHKB, PARK7, UPF3B, C12orf75, ARL2BP, PCDHGB6, ELOB, GIT1, RPL26, ENO1, G0S2, CISD1, RBX1, RALGAPA1, TAF7, CKB, RPS23, MT-ND6, CYRIB, SNX16, SGIP1, ANO6, APBB2, CD81, ZDHHC5, TSC22D1, GNG4, SERPINE2, AGO3, SEPHS2, TAFA5, PSENEN, LRCH3, SF3B2, GON4L, FAM216A, PNMA8B, HINT1, RPS27L, TMEM183A, HP1BP3, ALKBH4, ZNF808, AP2A2, PARL, PJA2, INPP1, ALDOA, MGLL, COMMD5, ATP5F1C, DVL1, VDAC3, CHCHD1, WDR33, CBFA2T2, RPS24, SNX1, TMED1, RABAC1, GRPEL1, YES1, PLD3, NDUFB3, CCNI, SEC61B, HIKESHI, ENOSF1, ARF1, ARPC1A, CMTM5, SMAP1, ERGIC2, ARF3, GAPDH, GNAS, BORCS7, PLCG2, PCED1A, SLC25A3, RPL27, MEAF6, TMX1, TMSB4X, LBR, UQCC4, RPL14, NRXN2, EEF1A1, NKX2-2, MT-ND4L, NDUFAB1, WASL, MTPN, CAMLG, SLC38A1, HMGCR, ANKS1B, XIAP, MRPS6, SETX, ZBTB33, B4GALT7, CAP1, SERF2, CHCHD2, RO60, LRP1B, TXNL1, GPC6, ESD, NFATC2IP, COPZ1, TRA2A, UBE2H, HERC2, RAF1, SAE1, STRIP2, KANSL2, DNAJA3, RPS7, ARPC3, MDM2, PPAT, NDUFC1, VAPA, YTHDF2, RPS4X, B4GALNT4, MRPL17, RPL6, CEP290, PFDN4, HPS6, FAHD1, GLIPR2, ATP5MC1, SDHC, PHB2, NECTIN3, PLOD3, MT-ATP6, MTREX, CXXC5, PKN1, ACBD5, EXOC2, TMEM106B, CUTA, EFS, COX7C, INF2, MAN2C1, DMAP1, ATP5PF, TUBA1A, ARPC2, FEZ2, FIBP, CTPS2, NDUFA1, RPAIN, VPS4A, COX14, RBFOX2, IST1, PSMA4, EYA2, NIPA2, LAYN, MTX2, NRBF2, RPL7, UXT, TDP2, LSM8, SMS, RGPD5, NUDCD2, MGARP, SNRPN, LIX1, UBE2D2, SPATA6, RPS12, COPRS, SUB1, SCD5, GTF2B, LSM1, DEGS1, IER3IP1, ZNF704, PEX2, DNAJC9, LGALS1, SSBP1, RAB24, HSBP1, YWHAZ, AKAP12, POP7, SCG5, SCRG1, UBR5, MYDGF, RPS15, KLHL9, ZNF431, ATXN7L3B, PAN3, RNF175, RECK, CHID1, PCBP4, ATP10B, VIM, HDHD5, L3HYPDH, CLDN10, OLA1, TCF7L2, BLOC1S2, SUMO2, CNIH4, ILF2, ANKMY2, DAD1, OLIG1, SOBP, RAB5C, PRDM2, LSM2, COPS8, DORIP1, TSPAN13, GRAMD1C, U2SURP, MRPS35, AVEN, RHOB, RPL15, GIGYF2, MAPRE3, RBP1, STX2, FEM1B, SENP7, RPL5, CLTC, ARL6IP5, GSTP1, NTM, VAMP7, SOX4, GOLGA8A, RELB, EEF1B2, ATP2A2, MINDY2, RTL8A, FERMT2, MICAL3, TBC1D20, MPC2, WDR70, PIM3, METRNL, PRDX2, YWHAE, ATP6V1A, GRIK4, CDKN1B, BLOC1S4, TNRC6C, TMEM43, MYL12B, UGGT2, CSMD3, NFU1, CCDC91, RPL17, VAT1, ATP5MC3, PSMA3, PAIP2, TUBB4B, DYRK4, ALMS1, NPM1, RIOK2, RRP36, RPL18A, LEPROT, NDUFV2, NDUFB11, MACROH2A1, CHRM3, RRAGA, TNFRSF12A, MZT2B, NHLRC3, GLTP, NAXE, RWDD1, RALA, SRI, CCNL2, VTI1B, SIAH1, KMT2A, UBE2R2, DNPH1, IFNAR2, FJX1, VKORC1L1, LSM4, DYNLRB1, DNAJC15, SNU13, FBXW11, PGM1, PSMB5, GTF2A2, SF3B6, AAMP, ING3, RAD23A, JAK1, GOLGA8B, TPI1, PCYT1B, RPL24, SIVA1, GGPS1, ZDHHC15, PSMD4, ZNF678, TMEM178A, MON2, RSRC2, DDIT4, OAZ1, NAP1L4, FOXN3, GLA, ELOC, TMED7, CHST8, KLF3, SDHAF3, ZNF219, KDELR1, DNAAF2, TMEM145, PHB1, DCLK2, TUSC2, RPL13, ZFTRAF1, UBE2B, RPL36, MAP7D1, HIGD1A, EDEM3, ZNF32, CCDC43, TAF1D, PPIB, H2AZ2, PRDX5, MTRFR, USP4, YBX1, AASDHPPT, BSG, COMMD9, BUD31, RPS28, COMT, FBXO45, RPL34, YWHAG, GCSH, SNRPA, IGFBP4, FTH1, DNMT1, PNMA1, TMA7, MYO5A, AP2S1, TMEM222, DIP2B, DIRAS1, CYB5A, RPS3A, GLS, ZDHHC2, TSC1, PMS2, PTTG1IP, PARP14, KAT6A, ACVR2A, RPL41, DPY30, MT1M, SLC7A6OS, MAP3K13, FABP7, DNAJC5, ACSL3, NDUFB2, PWWP3A, TRAPPC11, DDX3X, CSMD1, FAM181B, RPL37, CRTC3, GOLGA2, TLN2, NDUFS3, P2RX7, GUK1, DSTN, RPL36A, VPS36, NDUFB10, PNPT1, CRELD2, JAGN1, EIF3K, RPL35A, CIAO2A, RPL36AL, SCARB2, STX4, COBL, ZNF385D, PSIP1, ATP5ME, EPG5, RAB18, ABAT, IFT25, RPL8, GET1, ADGRB3, TXNDC17, EBPL, CDC14B, HNRNPH3, UBE2N, EIF3F, COPS3, TRMT112, SCAND1, RFX3, HECTD2, SLC6A1, RPS9, SLC12A9, AP1S1, TMEM208, ARL3, MT-ND4, CALM1, BTF3L4, SEC24B, COX6A1, COL6A1, BEX4, COA4, TBC1D14, PTCH1, COQ2, COMMD6, MRPL57, TFG, THY1, MT-CO2, MBTPS1, ARMC10, ABCF1, MARCHF9, SAT2, TXLNA, RNF11, THYN1, CHMP2A, SCAMP5, ANKRD44, IARS2, SSBP2, GBF1, RTRAF, MLF2, MTF2, CELSR2, GLT8D1, USP51, TBCC, B3GALNT2, CSGALNACT2, BEND5, ARHGEF11, PXDN, DDX5, DMTF1, RPLP1, RIT2, PTMS, PUF60, PEBP1, ACAA1, HNRNPD, DECR1, RPL32, RAPGEF4, SLC33A2, RFTN2, LDHB, RPN2, SOX11, BTF3, SLC25A27, HAX1, MMGT1, RAN, CMTM8, DIPK1B, RPL21, CUL3, CSPG5, YAF2, PALMD, METTL13, CDC42, RTCA, STMP1, ZBTB4, WDR1, ERCC6L2, DLG2, FABP5, RNF34, PSMA7, MRPL13, TNS2, MPC1, KCTD20, RNPS1, LAMTOR5, NACA, RGS11, NCAN, PMPCB, RPL30, FIBIN, NUTF2, LSM12, CCND3, GPM6B, MGA, PHC2, SMIM26, HECTD4, SET, PHF3, MT-ND3, B3GAT2, SHC2, RTN4RL2, OGFR, RPL10, POU3F1, NAGLU, C1QBP, LRCH2, GLRX5, UBE2J1, CLASP1, RASSF2, ATP5MC2, RNF181, RPL7L1, TMX3, DSCAM, BANF1, FKBP1A, ATP6V0B, ATP5F1D, PMVK, MESP1, MFGE8, HSP90AB1, SEM1, FIP1L1, HYI, UBL3, IP6K2, INSR, PGLS, ABCA2, RHOC, PIKFYVE, NAA60, PGP, PSMD11, NF1, QKI, NRF1, NDN

Column: 41587_2023_1798_MOESM5_ESM.xlsx-Young_WT_Ctr_vs_Aged_WT_Ctr-Gene
Genes (502): VWC2, CD82, TCEAL6, ARID4B, RPS6, HSP90AA1, FCHSD2, PPP1R14A, CREB5, PPP2CB, RRBP1, RPL41, NDUFB1, CSMD3, CCDC50, PPT1, STK17A, COL9A1, NR3C1, ABHD12, NOVA1, DNAJB1, RPS7, RPL6, GRM7, HSD17B12, HIP1R, COL19A1, ITPR2, KIF2A, MT-ND1, PRDX1, NENF, ANKRD36B, ZNF292, CEP126, CNP, MAPT, TALDO1, PLLP, KAT2A, MAGEH1, GNG3, RPL12, CUL4B, KCNIP4, FABP7, ZNF528, EHD3, MT3, FHL1, CLU, DNER, RNF13, UCHL1, SAT1, ARPP21, MDH1, HSPE1, ZBTB33, RPS9, TPM4, FBLN2, SOX4, MAP2, COL9A2, RPL32, RPL4, SAPCD2, HSPB1, COBL, LUZP2, LY6H, RPL24, ZNF711, FBXO7, TUBA1B, RTN1, DDAH1, DPP7, FAM89A, RPS19, S100A1, BCAN, MSRB2, NKAIN3, CACNG2, TSC22D1, EPN2, PREX2, CTSF, RPLP0, FA2H, ABI2, PPP1R14B, PKM, GPR37L1, SEMA3E, KLF6, WFDC1, FERMT1, MT-ATP6, PLEKHB1, SIRT2, NCALD, RPS4X, SOX9, LAMTOR4, HSPH1, RPS15, PEBP1, PRDX4, RPLP2, SPART, RPS5, RBM41, NFIB, SULF2, TMEM176B, COTL1, AP1S2, BICD1, NUFIP2, RPL35A, ARL16, APCDD1, DCXR, RPS11, BHLHE41, KLRC2, RPL26, MACROH2A1, PPP2R3B, LIMA1, NUP42, RPS14, RPS12, SOX11, SCN9A, H2AZ1, SEMA6A, ATP6V0E2, PDE6D, ID2, PLS3, ARC, DUSP6, RPL14, BEX2, RPL19, RPL22, SNRNP70, THSD4, H3-3B, CD9, SPECC1, MAMLD1, IRS2, SMAD3, GRM5, CYB5A, FREM2, GRB14, GRID2, OFD1, EXOC1, ZNF300, LHFPL6, RPL27, NAXE, PCSK1N, TMSB4X, MIF, RPS3A, EEF1A1, TCF4, ZFP36L2, TMEM59L, FGF12, RPL7A, ITM2C, AGAP1, NEU4, S100A16, MT-ND3, PCDHGC3, DCX, TTLL7, SCG5, GALR1, PDGFRA, RBMX2, UBA52, ARHGAP20, GNAQ, PCDHB2, TLE2, RPS23, ATP6V1F, PLCG2, BEX5, CASK, LRP1, PCDHGB6, RAB26, RPS13, RPS15A, SCG3, PHLDB1, ASCL1, GOLGA8B, MT-ND4, RPL11, TSPAN6, SMS, CHRM3, TRIM9, RPS2, TNR, KLHL23, BCAS1, ATP1A1, DHRS7, RPL29, SOX10, MORF4L2, EIF2S3, PABPC1, RPS3, CACNA2D1, TSC22D4, MMP17, PEG10, THY1, CUTA, PHYHIPL, RPL15, TM7SF2, H1-10, REPS2, THBS4, EGR3, HSPD1, CMTM5, CHCHD2, PHF6, DOCK9, GRIA4, PHLDA1, MAP3K13, DIAPH1, LMO4, ARL4C, DBI, SOX8, PMP22, MT-CYB, RPL3, RPL39, RPL18A, RAB6A, BTG1, HEY1, GPM6B, RPL37, RPL31, SHC2, CST3, TCIM, RSF1, CHAD, SPARCL1, HSPA1A, TNK2, RPL9, P2RX7, COL11A1, RPS10, RPGR, GOLIM4, CACYBP, COL20A1, ZNF506, KLHL13, OLIG1, RPL13A, JUN, B3GAT2, RPS29, RPL28, RIT2, RPL13, H3-3A, SPRY2, UBQLN2, RPL7, LINGO1, PWWP3A, GLRX5, RPS18, TMEM163, MCTS1, RPRM, EGR1, ARMCX6, KAZN, ARL6IP5, GPR82, TSC22D3, MAP4K4, TUBB, PMP2, LRPAP1, FIBIN, TNFAIP6, OLIG2, CYRIB, RPL5, OAZ1, RPS27A, PTP4A2, MPC1, APP, PTPRN2, SELENOM, OTX2, MT-CO2, RPL27A, NRCAM, LRRN1, PTMA, DGKG, VIM, GOLGA8A, JAG1, ENHO, RPL10A, SUGT1, RAP1GAP, QTRT1, RPS8, RAB9A, COL9A3, JPT1, ALCAM, ZNF439, MT-CO1, RPSA, COL6A1, NES, NR4A1, SYT1, C14orf132, CHCHD10, TRIM24, PTGDS, GATM, PIK3R1, DLL3, CLDN10, SLC1A3, RPS24, TSPOAP1, MTSS2, RARRES2, MICU1, DSCAM, ZNF37A, PPFIBP1, TIMP2, ACADVL, CMYA5, PCDH17, UBE2E2, VEGFB, JUND, APOD, CPNE8, GPR17, HES5, IGFBP2, RPLP1, RPS27, EVI5L, GAL3ST1, AKAP9, HNRNPA3, DCTN6, PRDX5, HMX1, PCDH7, TMED9, GSN, SON, CKB, COMT, OLFM2, GNPTAB, AFAP1L2, FUNDC1, APOE, GALNT10, SMOC1, GNAI1, CCND2, CEP170, RHOB, MBP, PEPD, RPL21, CACNA1A, TMEM255A, AFAP1, ZEB1, RPS28, HNRNPC, ZNF462, CD81, C1QL1, MAP3K1, RPL37A, KCNK1, DOCK10, RIMS2, ABCG1, TMEM59, COL16A1, MXRA7, TPM1, BRINP1, AIG1, STXBP6, PPIB, TUBA1A, EDNRB, MATCAP1, TAF7, TPI1, PCBP4, SPRY4, IER2, DEK, PSAP, VEGFA, CLSTN1, ATCAY, MGST3, PACC1, VCAN, VWA1, NKAIN4, AKR1C3, PID1, HNRNPAB, TMSB10, RAMP1, PDE4DIP, G3BP1, PLPP3, FOSB, VPS13A, RPL30, RPL23A, RPL23, ANO3, MPZL1, RALGPS2, SEZ6L, MT-CO3, HES1, WSCD1, TCEAL2, MMGT1, PSAT1, PLEKHH2, PCMTD2, PLPP4, RPL10, PNN, RPS20, RPS16, CD47, HNRNPR, CNTNAP5, DNAJC15, FAU, RPL34, ABHD2, DOCK1, IGSF21, CTSL, SCD5, CXCL14, EEF1A2, CDC37, FOXG1, CAT, EDIL3, ZNF254, TJP1, CERS4, TPT1
